Source: Rummagene, which extracts columns of genes from supplementary tables. Genes are given as human symbols even where the study used another organism, and not in the table's order.

Genes (16): CHEK1, DAXX, DNAH9, DYNC1I1, EGFR, GRB10, INPPL1, IRS4, KDM2B, PDGFRA, PIK3CA, PTEN, PTPN11, PTPRG, TBP, TP53
Column: 12859_2020_Article_3449.nxml--Gene
Caption: The genes discovered by QuaDMutNetEx are presented in Table **4**  Putative driver gene sets and metrics in GBM subtypes discovered by QuaDMutNetExGenes in solution6PCDHAC2GABRA6TEK12EGFRCPNE8NRXN1EZRIRS1LZTR17CREBBPMECOM8ANK2FLT1CHD8KDR

Genes (15): ANK2, CHD8, CPNE8, CREBBP, EGFR, EZR, FLT1, GABRA6, IRS1, KDR, LZTR1, MECOM, NRXN1, PCDHAC2, TEK
Column: 12859_2020_Article_3449.nxml--Gene_1

Paper: PMC7092414
